Gene lists read by software from the paper's tables and supplementary files (Rummagene). Names were converted to human gene symbols, whatever the organism studied; row order is not kept.

Genes (6): CD4, PTPRC, TNFRSF1B, CD8A, IL7R, CCR7
Column: can-26-0274_supplementary_materials_and_methods_suppsm1.pdf-25-Antigen

Genes (9): CD14, CD33, PTPRC, NCAM1, IL3RA, CEACAM8, TNFRSF1B, FCGR3B, CD19
Column: can-26-0274_supplementary_materials_and_methods_suppsm1.pdf-26-Antigen

Paper: PMC13669742
